Gene lists read by software from the paper's tables and supplementary files (Rummagene). Names were converted to human gene symbols, whatever the organism studied; row order is not kept.

Genes (200): ABCA1, ABI1, ACVR1B, ACVR2A, ADGRE1, ADM, ADORA2B, ADRM1, AHR, APLNR, AQP9, ATP2A2, ATP2B1, ATP2C1, AXL, BDKRB1, BEST1, BST2, BTG2, C3AR1, C5AR1, CALCRL, CCL17, CCL2, CCL20, CCL22, CCL24, CCL5, CCL7, CCR7, CCRL2, CD14, CD40, CD48, CD55, CD69, CD70, CD82, CDKN1A, CHST2, CLEC5A, CMKLR1, CSF1, CSF3, CSF3R, CX3CL1, CXCL10, CXCL11, CXCL6, CXCL8, CXCL9, CXCR6, CYBB, DCBLD2, EBI3, EDN1, EIF2AK2, EMP3, EREG, F3, FFAR2, FPR1, FZD5, GABBR1, GCH1, GNA15, GNAI3, GP1BA, GPC3, GPR132, GPR183, HAS2, HBEGF, HIF1A, HPN, HRH1, ICAM1, ICAM4, ICOSLG, IFITM1, IFNAR1, IFNGR2, IL10, IL10RA, IL12B, IL15, IL15RA, IL18, IL18R1, IL18RAP, IL1A, IL1B, IL1R1, IL2RB, IL4R, IL6, IL7R, INHBA, IRAK2, IRF1, IRF7, ITGA5, ITGB3, ITGB8, KCNA3, KCNJ2, KCNMB2, KIF1B, KLF6, LAMP3, LCK, LCP2, LDLR, LIF, LPAR1, LTA, LY6E, LYN, MARCO, MEFV, MEP1A, MET, MMP14, MSR1, MXD1, MYC, NAMPT, NDP, NFKB1, NFKBIA, NLRP3, NMI, NMUR1, NOD2, NPFFR2, OLR1, OPRK1, OSM, OSMR, P2RX4, P2RX7, P2RY2, PCDH7, PDE4B, PDPN, PIK3R5, PLAUR, PROK2, PSEN1, PTAFR, PTGER2, PTGER4, PTGIR, PTPRE, PVR, RAF1, RASGRP1, RELA, RGS1, RGS16, RHOG, RIPK2, RNF144B, ROS1, RTP4, SCARF1, SCN1B, SELE, SELENOS, SELL, SEMA4D, SERPINE1, SGMS2, SLAMF1, SLC11A2, SLC1A2, SLC28A2, SLC31A1, SLC31A2, SLC4A4, SLC7A1, SLC7A2, SPHK1, SRI, STAB1, TACR1, TACR3, TAPBP, TIMP1, TLR1, TLR2, TLR3, TNFAIP6, TNFRSF1B, TNFRSF9, TNFSF10, TNFSF15, TNFSF9, TPBG, VIP
Column: Table_3.xlsx-inflammatory_genes-Table_S3_Inflammatory_genes_cytokines_genes_ISG_genes_and_HLA_class_II_genes_related_to_Figure_2_and_Figure_S2
Caption: Click here for additional data file

Genes (8): CCL2, CCL3, CSF3, CXCL10, IL2, IL6, IL7, TNF
Column: Table_3.xlsx-cytokines_genes-COVID-19_consider_cytokine_storm_syndromes_and_immunosuppression_2020_3_THE_LANCET
Caption: Click here for additional data file

Genes (14): CCL27, CCL3, CCL7, CSF1, CSF3, CXCL10, CXCL9, HGF, IFNG, IL10, IL18, IL1RN, IL2RA, IL6
Column: Table_3.xlsx-cytokines_genes-Exuberant_elevation_of_IP-10_MCP-3_and_IL-1ra_during_SARS-CoV-2_2_infection_is_associated_with_disease_severity_and_fatal_outcome_2020_3_MedRxiv
Caption: Click here for additional data file

Genes (11): CSF1, CSF2, IFNG, IL18, IL1B, IL2, IL4, IL6, LTA, LTB, TNFSF13
Column: Table_3.xlsx-cytokines_genes-Immune_cell_profiling_of_COVID-19_patients_in_the_recovery_stage_by_single-cell_sequencing_2020_5_cell_discovery
Caption: Click here for additional data file

Genes (11): CCL2, CCL3, CCL7, CXCL10, CXCL11, CXCL8, CXCL9, IL18, IL1B, IL6, TNF
Column: Table_3.xlsx-cytokines_genes-Immunology_of_COVID-19_Current_State_of_the_Science_2020_5_Immunity
Caption: Click here for additional data file

Genes (17): CCL2, CCL3, CCL3L1, CCL4, CCL7, CCL8, CXCL1, CXCL10, CXCL11, CXCL16, CXCL2, CXCL3, CXCL8, CXCL9, IL1B, IL6, TNF
Column: Table_3.xlsx-cytokines_genes-Single-cell_landscape_of_bronchoalveolar_immune_cells_in_patients_with_COVID-19_2020_5_Nature_Medicine
Caption: Click here for additional data file

Genes (6): CXCL10, CXCL8, IFNA1, IFNG, IL10, IL6
Column: Table_3.xlsx-cytokines_genes-A_consensus_Covid-19_immune_signature_combines_immuno-protection_with_discrete_sepsis-like_traits_associated_with_poor_prognosis_2020_6_medRxiv
Caption: Click here for additional data file

Genes (9): CCL11, CCL2, CCL5, CXCL10, CXCL9, HGF, IFNA2, IL1RN, TNF
Column: Table_3.xlsx-cytokines_genes-Deep_immune_profiling_of_COVID-19_patients_reveals_distinct_immunotypes_with_therapeutic_implications_2020_7_Science
Caption: Click here for additional data file

Genes (13): CCL20, CCL3, CCL3L1, CCL4, CCL4L2, CXCL2, CXCL3, CXCL8, CXCL9, IL10, IL1B, IL6, TNF
Column: Table_3.xlsx-cytokines_genes-Single-cell_analysis_of_two_severe_COVID-19_patients_reveals_a_monocyte-associated_and_tocilizumab-responding_cytokine_storm_2020_8_Nature_Communications
Caption: Click here for additional data file

Genes (20): CCL19, CCL20, CCL3, CCL4, CCL7, CCL8, CSF1, CXCL10, CXCL11, CXCL5, FGF19, HGF, IFNA1, IFNB1, IL18R1, IL6, OSM, TGFA, TNF, TNFSF14
Column: Table_3.xlsx-cytokines_genes-Systems_biological_assessment_of_immunity_to_mild_versus_severe_COVID-19_infection_in_humans_2020_8_Science
Caption: Click here for additional data file

Genes (95): AMH, BMP3, BMP4, BMP6, BMP7, BMP8B, CCL16, CCL17, CCL18, CCL19, CCL22, CCL23, CCL25, CCL28, CD40LG, CD70, CERS1, CLCF1, CXCL12, CXCL6, EBI3, EDA, FASLG, FGF11, FGF13, FGF18, FGF2, FGF22, FGF23, FGF7, FGF9, GDF10, GDF11, GDF15, GDF7, GDF9, GH1, HBEGF, IFNL1, IFNW1, IGF1, IL12A, IL12RB1, IL12RB2, IL13, IL15, IL16, IL17C, IL1A, IL20, IL21, IL22, IL23A, IL23R, IL24, IL26, IL27, IL32, IL33, IL5, INHBA, INHBE, LIF, MIF, PDGFA, PDGFB, PDGFC, PDGFD, PF4, PF4V1, PPBP, SCYL1, SCYL2, SCYL3, SPP1, TAFA1, TAFA2, TGFB2, TGFB3, TNFSF10, TNFSF11, TNFSF12, TNFSF13B, TNFSF4, TNFSF8, TNFSF9, TPO, TSC1, TSLP, TXLNA, VEGFA, VEGFB, VEGFC, XCL1, XCL2
Column: Table_3.xlsx-cytokines_genes-Kanehisa_M_and_Goto_S_KEGG_Kyoto_Encyclopedia_of_Genes_and_Genomes_Nucleic_Acids_Res_28_27-30_2000_Kegg_DataBase
Caption: Click here for additional data file

Genes (96): B2M, BATF2, BST2, C1S, CASP1, CASP8, CCRL2, CD47, CD74, CMPK2, CMTR1, CNP, CSF1, CXCL10, CXCL11, DDX60, DHX58, EIF2AK2, ELF1, EPSTI1, GBP2, GBP4, GMPR, HELZ2, HERC6, HLA-C, IFI27, IFI30, IFI35, IFI44, IFI44L, IFIH1, IFIT2, IFIT3, IFITM1, IFITM2, IFITM3, IL15, IL4R, IL7, IRF1, IRF2, IRF7, IRF9, ISG15, ISG20, LAMP3, LAP3, LGALS3BP, LPAR6, LY6E, MOV10, MVB12A, MX1, NCOA7, NMI, NUB1, OAS1, OASL, OGFR, PARP12, PARP14, PARP9, PLSCR1, PNPT1, PROCR, PSMA3, PSMB8, PSMB9, PSME1, PSME2, RIPK2, RNF31, RSAD2, RTP4, SAMD9, SAMD9L, SELL, SLC25A28, SP110, STAT2, TAP1, TDRD7, TENT5A, TMEM140, TRAFD1, TRIM14, TRIM21, TRIM25, TRIM26, TRIM5, TXNIP, UBA7, UBE2L6, USP18, WARS1
Column: Table_3.xlsx-ISG_genes-ADAR
Caption: Click here for additional data file

Genes (12): HLA-DMA, HLA-DMB, HLA-DOA, HLA-DOB, HLA-DPA1, HLA-DPB1, HLA-DQA1, HLA-DQA2, HLA-DQB1, HLA-DQB2, HLA-DRB1, HLA-DRB5
Column: Table_3.xlsx-HLA_class_II_genes-HLA-DRA
Caption: Click here for additional data file

Paper: PMC8762286
